Paper: PMC5023069
Gene lists read by software from the paper's tables and supplementary files (Rummagene). Names were converted to human gene symbols, whatever the organism studied; row order is not kept.

Column: v1.xml-Table_2-Human_Gene_Symbol
Genes (8): TOR1AIP2, SKIC2, ANKHD1-EIF4EBP3, BAZ2B, SERBP1, ARHGAP19, RNPEPL1, PTGR2
